Paper: PMC7871196
Gene lists read by software from the paper's tables and supplementary files (Rummagene). Names were converted to human gene symbols, whatever the organism studied; row order is not kept.

Column: NIHMS1664955-supplement-2.xlsx-Table_S1-Unnamed_2
Caption: total of 747 proteins were quantified in the IP samples (Figures S2B and S2C; **Table S1**)
Genes (750): AAMP, AASDHPPT, ABCE1, ABCF1, ABCF2, ACTL6A, ACTR5, ADAR, ADNP, AFG2A, AFG2B, AGTPBP1, AIFM1, ALKBH5, ALYREF, ANKRD28, ANKZF1, AP2A1, AP2B1, AP3D1, ARHGAP19, ARHGEF2, ARMCX3, ASCC2, ASF1B, ASH2L, ASPH, ATAD3A, ATN1, ATP5F1A, ATP5F1C, ATP5MF, ATP5PO, BAZ1A, BBX, BCAS2, BCLAF1, BLM, BLTP3A, BMS1, BOP1, BPTF, BRIX1, BUB3, BYSL, C1QBP, C1orf35, C8orf33, CAD, CAMSAP3, CAND1, CAPRIN1, CAVIN1, CBX3, CBX8, CCDC137, CCDC86, CCT2, CCT3, CCT4, CCT8, CDC42BPA, CDC5L, CDCA8, CDK12, CEBPZ, CEP170, CHAMP1, CHD4, CHD8, CHLSN, CHTOP, CKAP2, CLASP2, CLSPN, CMAS, CMSS1, COPA, COPB1, COPB2, COPG1, CPSF1, CREBBP, CSDE1, CSNK1E, CTCF, CTPS1, CXXC1, DAP3, DARS1, DAXX, DDB1, DDX1, DDX10, DDX17, DDX18, DDX21, DDX24, DDX27, DDX31, DDX3X, DDX41, DDX47, DDX49, DDX5, DDX50, DDX51, DDX52, DDX54, DDX55, DDX56, DDX6, DHX15, DHX29, DHX30, DHX33, DHX36, DHX37, DHX57, DHX8, DHX9, DICER1, DIDO1, DIMT1, DKC1, DNAJA1, DNAJC9, DNMT1, DPM1, DRG1, EBNA1BP2, EED, EEF1A1, EEF1G, EEF2, EFTUD2, EIF2AK2, EIF2S1, EIF2S2, EIF2S3, EIF3A, EIF3D, EIF4A1, EIF4A3, EIF4B, EIF5B, EIF6, ELAVL1, ELOA, EMD, ENO1, EPRS1, ERAL1, ERCC6, ESF1, EXOSC1, EXOSC10, EXOSC2, EXOSC4, EXOSC6, EXOSC9, FAM120A, FAM193B, FARSA, FASN, FAU, FBL, FIP1L1, FLII, FMR1, FTSJ3, FXR1, FXR2, G3BP1, G3BP2, GAR1, GATAD2A, GLYR1, GNL2, GNL3, GNL3L, GPATCH4, GRSF1, GRWD1, GTF2I, GTF3C1, GTF3C2, GTF3C3, GTF3C4, GTF3C5, GTPBP1, GTPBP4, GTPBP6, H1-0, H1-10, H1-2, H1-3, H1-4, HACD3, HADHB, HCFC1, HDAC1, HDAC2, HEATR1, HELB, HERC5, HNRNPA0, HNRNPA1, HNRNPA2B1, HNRNPA3, HNRNPAB, HNRNPC, HNRNPD, HNRNPDL, HNRNPF, HNRNPH1, HNRNPH2, HNRNPK, HNRNPL, HNRNPLL, HNRNPM, HNRNPR, HNRNPU, HNRNPUL1, HNRNPUL2, HP1BP3, HSF2, HSP90AB1, HSPA1A, HSPA4, HSPA5, HSPA8, HSPA9, HSPD1, HSPH1, HUWE1, IARS1, IGF2BP1, IGF2BP2, IGF2BP3, IGHMBP2, IK, ILF2, ILF3, IMP3, INCENP, INO80, IQGAP1, IQSEC1, IRS4, ISG20L2, KANSL1, KAZN, KCTD17, KCTD2, KCTD5, KHDRBS1, KIF11, KIF18B, KIF22, KIF23, KIF2A, KIF3A, KIF5B, KMT2A, KMT2B, KMT2C, KMT2D, KNOP1, KPNA2, KPNB1, KRI1, KRR1, KRT1, KRT10, KRT14, KRT16, KRT2, KRT5, KRT9, L3MBTL2, LARP1, LARP4, LARP4B, LAS1L, LBR, LCOR, LIN28B, LLPH, LMNA, LRPPRC, LRRC47, LSG1, LTV1, LUC7L, LUC7L2, LUC7L3, LYAR, MACROH2A1, MACROH2A2, MAP4, MAP7, MAP7D1, MAPKAP1, MARK2, MARK3, MATR3, MBIP, MCM10, MCM3, MCM5, MCM7, METAP2, MGA, MKI67, MOV10, MPG, MRE11, MRM3, MRPL11, MRPL15, MRPL20, MRPL28, MRPS11, MRPS16, MRPS17, MRPS18B, MRPS2, MRPS22, MRPS23, MRPS24, MRPS25, MRPS26, MRPS27, MRPS28, MRPS31, MRPS34, MRPS5, MRPS6, MRPS7, MRPS9, MRTO4, MSL1, MTA1, MTA2, MTDH, MTF2, MTMR1, MTPAP, MTREX, MYBBP1A, MYEF2, MYO9B, MYSM1, NAP1L1, NAT10, NCOA6, NDUFA9, NEMF, NFRKB, NFXL1, NHP2, NIFK, NIP7, NKRF, NMNAT1, NOB1, NOC2L, NOC3L, NOC4L, NOL6, NOL7, NOL8, NOL9, NOM1, NOP14, NOP16, NOP2, NOP53, NOP56, NOP58, NPM1, NSA2, NSD1, NSD2, NSUN2, NSUN5, NUCLEOLIN, NUMA1, NUSAP1, NXF1, PABPC1, PABPC4, PARP1, PARP2, PAXIP1, PBRM1, PCBP1, PCBP2, PCGF6, PCMT1, PDCD11, PDPK1, PDS5B, PELP1, PES1, PGAM5, PHF3, PHF6, PHF8, PLK1, PLRG1, PNO1, POGZ, POLDIP3, POLR1A, POLR1B, POLR1C, POLR1E, POLR1G, POLR2A, POLR2B, POLR2E, POLR3A, POLR3B, POLRMT, POP1, PPAN, PPM1B, PPP1CA, PPP2R1A, PPP6C, PPP6R3, PRDX1, PRDX2, PRKDC, PRKRA, PRMT5, PRP4K, PRPF19, PRPF31, PRPF4, PRPF8, PRPS1, PRPSAP1, PRRC2A, PRRC2C, PSMC1, PTBP1, PTCD3, PTDSS1, PUF60, PUM3, PURA, PURB, PWP1, PWP2, RACGAP1, RACK1, RAE1, RAN, RARS1, RBBP4, RBBP5, RBBP6, RBM10, RBM14, RBM15, RBM17, RBM19, RBM27, RBM28, RBM34, RBM39, RBM4, RBM6, RBMX, RBMX2, RCC2, RCL1, RECQL4, RERE, REXO4, RFC1, RFC4, RFC5, RICTOR, RIOX2, RMP64, RNF2, RNF220, RPA1, RPF1, RPF2, RPL10, RPL10A, RPL11, RPL12, RPL13, RPL13A, RPL14, RPL15, RPL17, RPL18, RPL18A, RPL19, RPL21, RPL22, RPL23, RPL23A, RPL24, RPL27, RPL27A, RPL28, RPL29, RPL3, RPL30, RPL31, RPL32, RPL34, RPL35, RPL35A, RPL36, RPL36A, RPL36AL, RPL37, RPL37A, RPL38, RPL4, RPL5, RPL6, RPL7, RPL7A, RPL7L1, RPL8, RPLP0, RPLP2, RPN1, RPP30, RPP38, RPS10, RPS11, RPS12, RPS13, RPS14, RPS15, RPS15A, RPS16, RPS17, RPS18, RPS19, RPS2, RPS20, RPS23, RPS24, RPS25, RPS26, RPS27, RPS27A, RPS3, RPS3A, RPS4X, RPS5, RPS6, RPS7, RPS8, RPS9, RPSA, RRBP1, RRP1, RRP12, RRP15, RRP1B, RRS1, RSBN1L, RSL1D1, RUVBL1, RUVBL2, SART1, SART3, SBF1, SCAF4, SCYL2, SDAD1, SENP3, SERBP1, SETD1A, SF3B1, SF3B2, SF3B3, SFPQ, SLC25A1, SLC25A10, SLC25A11, SLC25A13, SLC25A3, SLC25A5, SLC25A6, SLX9, SMARCA1, SMARCA4, SMARCA5, SMC3, SMCHD1, SMG6, SNRNP200, SNRNP70, SNRPA1, SNRPB, SNRPD1, SNRPD2, SNRPD3, SNW1, SON, SPATS2, SPATS2L, SPECC1, SPEN, SPOUT1, SPTY2D1, SRP14, SRP9, SRPK1, SRPK2, SRRM1, SRRM2, SRSF1, SRSF2, SRSF3, SRSF4, SRSF5, SRSF6, SRSF7, SRSF9, SSB, SSRP1, STAU1, STAU2, STRAP, STRBP, SUPT16H, SURF6, SUZ12, SYNCRIP, TAF1, TAF2, TAF4, TAF6, TAF7, TARBP2, TASOR2, TBL2, TBL3, TCP1, TDRD3, TENT4B, TERF2, TEX10, TFAM, TFB1M, THRAP3, TIMM50, TIMP3, TMA16, TMPO, TOE1, TOP1, TRA2A, TRIM25, TRIM26, TRIM28, TRIP12, TRIR, TRMT1L, TRMT2A, TRMT6, TSPYL1, TSR1, TSR3, TUBB, TUFM, TUT7, U2AF2, U2SURP, UBR5, UPF1, UPF2, UPF3B, UQCRC2, URB1, URB2, USP10, USP36, USP7, UTP14A, UTP15, UTP18, UTP20, UTP25, UTP4, VIM, VIRMA, WDR12, WDR18, WDR3, WDR33, WDR36, WDR5, WDR6, WDR74, WDR76, WDR77, XRCC6, XRN2, YBX1, YBX3, YEATS2, YTHDC1, YTHDC2, YWHAQ, YY1, ZBTB11, ZBTB2, ZBTB39, ZC2HC1A, ZC3H11A, ZC3H4, ZC3HAV1, ZFC3H1, ZFP64, ZFP91, ZFR, ZNF207, ZNF22, ZNF24, ZNF281, ZNF346, ZNF462, ZNF48, ZNF512, ZNF592, ZNF598, ZNF622, ZNF629, ZNF638, ZNF768, ZNF771, ZNF787, ZXDC, ZZZ3
